Paper: PMC8217082
Source: Rummagene, which extracts columns of genes from supplementary tables. Genes are given as human symbols even where the study used another organism, and not in the table's order.

Column: NIHMS1652425-supplement-1652425_SuppTables1-10.xlsx-Supplementary_Table_1-Unnamed_9
Caption: versa. At condFDR<0.01, we identified 68 loci associated with major depression conditionally on INT (**Supplementary Table 1**)
Genes (42): ABCC2, ASTN2, AUTS2, BTN2A1, CACNA1E, COP1, CTDSP2, DCC, DNA2, ENOX1, ESR1, GPD2, HTR1D, L3MBTL2, LDHD, LRFN5, MEIS2, MTHFD1, NCOA2, NFAM1, OLFM4, PAX5, PDIA6, PIPOX, PLCL1, PMFBP1, RBFOX1, RCN1, RERE, RSRC1, RTN1, RUNX1T1, SHISA9, SLC30A9, SORCS3, SOX5, SSH2, STK24, TCF4, TMEM258, VRK2, ZFYVE1

Column: NIHMS1652425-supplement-1652425_SuppTables1-10.xlsx-Supplementary_Table_2-Unnamed_9
Caption: versa. At condFDR<0.01, we identified 68 loci associated with major depression conditionally on INT (**Supplementary Table 1**)
Genes (210): ACP7, ADCY2, AFG1L, AKAP6, ANAPC4, ARHGAP15, ARID1B, ARMH3, ARPP21, ATP23, AUTS2, BCL11A, BSN, BTG3, CA10, CABP1, CACNA1D, CACNA1E, CACNA2D3, CADM2, CALN1, CALU, CD59, CDC42, CDH4, CDH8, CDH9, CDKAL1, CEP57, CLIP4, CLNK, CLSTN2, CNOT4, COL11A1, CPNE1, CR1L, CSE1L, CTNNB1, CWC22, DBN1, DCC, DERA, DESI1, DHRS11, DMXL2, DOCK2, DPP4, DPP8, ELAVL2, EPB41, EPHA3, ERBB4, ERCC4, ERLIN1, ESRRG, EXD2, EXD3, EXOC4, EXT1, FADS2, FAM120A, FBXL17, FIGN, FOXO6, FOXP1, GABRG3, GAD1, GATAD2B, GATB, GLCCI1, GLIS3, GOSR1, GPD2, GPR26, GRB10, GRIA4, GRID2, GRIN2A, HABP4, HDGFL2, HERC1, HIGD1B, HNF4G, HNRNPA1L3, HTR1A, HTR1B, IER5L, IGF2BP1, IGSF9B, IKZF2, IVD, JMJD1C, KCNG2, KCNH5, KCNJ3, KCNJ6, KLF16, KLHL29, KMT2D, LCORL, LNPEP, LONRF2, LRPPRC, LRRC14, LYZL1, MACIR, MACROD1, MAN2A1, MAST3, MCUR1, MED27, MROH5, MYH15, MYO6, NCAM1, NDUFS3, NEGR1, NFIX, NKIRAS1, NPAS1, NRXN1, NSF, NT5DC2, NTRK3, NYAP2, OLFM4, OSBP2, PCGF3, PDE1A, PDE4D, PEF1, PELI1, PHACTR3, PHIP, PITPNM2, PLCL1, PLCL2, PLK2, POU3F2, PPARG, PPP2R2D, PRKD1, PRKN, PSMA5, PTCH1, PTPRN2, PTPRO, RAB27B, RABGAP1L, RAI1, RALYL, RBFOX1, RIMS2, RNF4, RTN1, RUNX1T1, SDK1, SERPING1, SGCZ, SGF29, SHISA9, SIX3, SLC22A23, SLC39A8, SLC7A6, SMIM23, SND1, SNX29, SORCS3, SOWAHC, SP4, SREK1IP1, SRPK2, ST3GAL3, STAG1, STMND1, STPG2, SYT1, TAB1, TAL1, TANK, TENM4, TEX44, TFAP2D, THSD7B, TMEM170B, TMEM63C, TNRC6A, TSHZ3, TSNARE1, TTC21B, TTC29, UHRF2, UNC5D, VAC14, VWA5A, WRN, ZBTB45, ZFYVE1, ZGRF1, ZMIZ2, ZNF148, ZNF19, ZNF385B, ZNF436, ZNF443, ZNF502, ZNF518B, ZNF609, ZNF638

Column: NIHMS1652425-supplement-1652425_SuppTables1-10.xlsx-Supplementary_Table_3-Unnamed_14
Caption: versa. At condFDR<0.01, we identified 68 loci associated with major depression conditionally on INT (**Supplementary Table 1**)
Genes (57): ABCC2, ADARB1, ADGRV1, AJAP1, AUTS2, CACNA1C, CACNA1E, CCDC66, CDH9, COL22A1, CTDSP2, DCC, DNA2, ESR1, EXT1, FBXL22, GABRG3, GFRA3, GPD2, GPR26, HNRNPR, IGSF9B, IHO1, KCNG2, KIAA0319, MAGI1, MYT1L, NCOA2, NEUROG2, NREP, OLFM4, PDIA6, PHF2, PLCL1, PMFBP1, PTCH1, RAB27B, RBFOX1, RERE, RTN1, RUNX1T1, SCEL, SDK1, SH3RF3, SHISA6, SHISA9, SLC25A17, SLC2A9, SORCS3, SPRY2, STAU1, TANK, TCF20, TSKU, ZFYVE1, ZNF326, ZNF608

Column: NIHMS1652425-supplement-1652425_SuppTables1-10.xlsx-Supplementary_Table_4-Unnamed_7
Caption: versa. At condFDR<0.01, we identified 68 loci associated with major depression conditionally on INT (**Supplementary Table 1**)
Genes (206): ABCC2, ABT1, ADARB1, ADGRV1, AJAP1, ARFGEF2, ARHGEF3, ATP23, AUTS2, BAG5, BOLL, BSN, BTN1A1, BTN2A1, BTN2A2, BTN3A1, BTN3A2, BTN3A3, C3orf62, CACNA1C, CACNA1E, CASP12, CCDC66, CDC25C, CDH9, CELSR3, CHADL, CIMIP7, CKB, CLP1, COL22A1, COP1, CSE1L, CTDP1, CTDSP2, CTNND1, CUTC, CYSTM1, DAG1, DCAF4, DCAF4L1, DCC, DDX27, DNA2, DNMBP, EP300, ERC2, ESR1, ESR2, EXT1, FADS2, FAM120A, FAM120AOS, FBXL22, FILIP1, GABRG3, GFRA3, GPD2, GPR26, GPX1, GPX6, H1-5, H2AC11, H2AC14, H2AC15, H2AC16, H2BC11, H2BC13, H2BC14, H2BC15, H2BC5, H3C10, H3C12, H3C8, H4C11, H4C12, H4C13, HARS1, HARS2, HBEGF, HERC1, HLA-B, HMGN4, HNRNPR, HTR1D, IGIP, IGSF9B, IHO1, IK, IP6K2, KCNB1, KCNG2, KDM3B, KIAA0319, KIAA1143, KIF15, KLC1, KLHDC8B, KNL1, L3MBTL2, LUZP1, MAGI1, MARK3, MARS2, MCHR1, MED19, MEF2C, MTHFD1, MYO6, MYT1L, NCKIPSD, NCOA2, NEGR1, NEUROG2, NICN1, NKAPL, NREP, OLFM4, OR2B2, OR5V1, PAPPA2, PCDHA1, PDIA6, PFDN1, PGBD1, PHF2, PHF5A, PLCL1, PMFBP1, POM121L2, PPP1R3C, PREX1, PRSS16, PTCH1, PTGIS, RAB27B, RAD51, RANGAP1, RBFOX1, RBX1, RERE, RFTN2, RHOA, RMDN3, RTN1, RUFY2, RUNX1T1, SCAND3, SCEL, SDK1, SERPING1, SH3RF3, SHISA6, SHISA9, SLC17A1, SLC17A3, SLC25A16, SLC25A17, SLC2A9, SLC30A9, SORCS3, SOWAHC, SPRY2, STAU1, TANK, TASOR, TCF20, TCF4, TCTA, TDP2, TMEM258, TRIM27, TRMT61A, TSKU, USP3, USP4, WDR1, WDR55, XRCC3, YPEL4, ZC3H7B, ZDHHC5, ZFYVE1, ZKSCAN3, ZKSCAN4, ZKSCAN7, ZKSCAN8, ZMAT2, ZNF165, ZNF184, ZNF197, ZNF322, ZNF326, ZNF35, ZNF391, ZNF436, ZNF445, ZNF502, ZNF518B, ZNF608, ZNF852, ZNFX1, ZSCAN12, ZSCAN23, ZSCAN31, ZSCAN9

Column: NIHMS1652425-supplement-1652425_SuppTables1-10.xlsx-Supplementary_Table_6-Supplementary_Table_6_cisEQTL-rs301807_in_the_Braineac_database
Caption: versa. At condFDR<0.01, we identified 68 loci associated with major depression conditionally on INT (**Supplementary Table 1**)
Genes (15): CA6, CAMTA1, ENO1, ERRFI1, GPR157, H6PD, PARK7, RERE, SLC2A5, SLC2A7, SLC45A1, SPSB1, TNFRSF9, UTS2, VAMP3

Column: NIHMS1652425-supplement-1652425_SuppTables1-10.xlsx-Supplementary_Table_7-Supplementary_Table_7_cisEQTL_rs9620039_in_the_Braineac_database
Caption: versa. At condFDR<0.01, we identified 68 loci associated with major depression conditionally on INT (**Supplementary Table 1**)
Genes (34): A4GALT, ACO2, ATP5MGL, BIK, CCDC134, CENPM, CSDC2, CYB5R3, DESI1, MCAT, MEI1, NAGA, NDUFA6, NFAM1, PACSIN2, PHETA2, PHF5A, PMM1, POLDIP3, POLR3H, SCUBE1, SHISA8, SMDT1, SNU13, TCF20, TEF, TNFRSF13C, TOB2, TSPO, TTLL1, TTLL12, WBP2NL, XRCC6, ZC3H7B
